Paper: PMC10067389
Source: Rummagene, which extracts columns of genes from supplementary tables. Genes are given as human symbols even where the study used another organism, and not in the table's order.

Column: CAS-114-1240-s002.xlsx-Table_S1-Table_S1_The_list_of_Myeloid_signature_genes_in_this_study
Caption: which 82 genes in the training cohort were identified for the present study (Table **S1**)  Tables S1‐S4  Click here for additional data file
Genes (82): TGFB3 FCGR3A FUT4 TCF4 CD36 CTSB CXCL10 CADM1 ITGAX CD40 TGFB1 CD86 LILRB4 CD163 SIGLEC8 MMP9 MMP19 CCR3 CD276 CCR7 VEGFC SIRPA IRF1 LILRA4 CCL5 NOS2 CCL13 IL1B ENPP3 ADGRE1 CCL18 S100A1 IL5RA BTLA CD9 IDO1 TNFSF8 CD1C MSR1 CLEC4C NRP1 CD207 FN1 ITGA4 TGFB2 OLFM4 CXCL11 CTSD CD1A IRF4 CX3CR1 CD14 CCL22 CTSC CLEC10A CTSA XCR1 ITGAM THBD CXCL9 VEGFB CD177 KYNU MRC1 LYVE1 CD68 CEACAM8 VEGFA IRF5 IL4R IL3RA CD33 DPP4 CLEC7A MMP14 IL1A CCL4 TNFSF12 IL6 CCR2 CCL20 TNFRSF21
